Paper: PMC11807309
Gene lists read by software from the paper's tables and supplementary files (Rummagene). Names were converted to human gene symbols, whatever the organism studied; row order is not kept.

Column: 13578_2025_Article_1346.nxml-Table_3-Gene
Genes (13): APOC1, BPTF, FTO, GCKR, LMX1B, LPL, LRRC75B, MAGI2, MLXIPL, QPCTL, RHPN1, TFAP2B, ZPR1

Column: 13578_2025_1346_MOESM1_ESM.xlsx-Additional_File_1-Unnamed_4
Genes (27): APOA5, APOC1, BAZ1B, BCL7B, BPTF, BUD13, C17orf58, FTO, GCKR, GIPR, KPNA2, LMX1B, LPL, LRRC75B, MAGI2, MLXIPL, NECTIN2, QPCTL, RHPN1, SIK3, SNRPD2, SPATA31H1, TBL2, TFAP2B, TOMM40, ZNF512, ZPR1

Column: 13578_2025_1346_MOESM1_ESM.xlsx-Additional_File_2-Unnamed_6
Genes (102): ABRAXAS2, ADCY1, APOA1, APOA5, APOC1, APOC3, APOE, ATG4B, AUTS2, BAZ1B, BCL7B, BECN2, BLNK, BPTF, BRMS1L, BUD13, C17orf58, CARD18, CCSER1, CDH12, CFAP91, CREM, CROCC, CYP3A7, DOC2A, DPP6, EEF1AKMT2, EFNA5, ELMO2, FAM53B, FBXL13, FMNL2, FTO, GCKR, GIPR, GPN1, GSK3B, HDAC9, HERC4, HIRIP3, HRG, INSM2, IQCM, ITGA11, ITPRID2, KCTD13, KIAA1328, KPNA2, LINGO2, LMX1B, LPL, LRRC17, LRRC75B, MACF1, MAGI2, MC4R, MEOX2, MLXIPL, NECTIN2, NOS1AP, NRG1, NRXN3, PAFAH1B1, PAFAH1B2, PCCB, PDCL, PLD5, PLEKHA5, PRORP, QPCTL, RALGAPA1, RAP1GAP, RHPN1, RNF214, SALL3, SENP1, SI, SIDT2, SIK3, SLC35H1, SLC4A1AP, SNRPD2, SPATA31H1, STAG1, TAFA5, TAGLN, TAOK2, TBL2, TFAP2B, THSD4, TLCD3B, TMEM219, TOMM40, TSPAN9, TTLL1, VPS13C, XIRP2, ZNF512, ZNF595, ZNF718, ZNF827, ZPR1

Column: 13578_2025_1346_MOESM1_ESM.xlsx-Additional_File_3-Unnamed_6
Genes (10): BPTF, FTO, GCKR, MAGI2, MLXIPL, SPATA31H1, TBL2, TFAP2B, TOMM40, ZPR1

Column: 13578_2025_1346_MOESM1_ESM.xlsx-Additional_File_4-Unnamed_6
Genes (12): APOC1, BCL7B, BPTF, BUD13, FTO, GCKR, LPL, MLXIPL, NECTIN2, TBL2, TOMM40, ZPR1

Column: 13578_2025_1346_MOESM1_ESM.xlsx-Additional_File_5-Unnamed_6
Genes (9): APOC1, BPTF, BUD13, FTO, GCKR, MLXIPL, TBL2, TOMM40, ZPR1

Column: 13578_2025_1346_MOESM1_ESM.xlsx-Additional_File_6-Unnamed_6
Genes (15): APOA5, APOC1, BUD13, FTO, GCKR, LPL, MAGI2, MLXIPL, NECTIN2, SPATA31H1, TBL2, TFAP2B, TOMM40, ZNF512, ZPR1

Column: 13578_2025_1346_MOESM1_ESM.xlsx-Additional_File_7-Unnamed_6
Genes (12): APOC1, BPTF, BUD13, FTO, GCKR, LPL, MLXIPL, NECTIN2, TBL2, TOMM40, ZNF512, ZPR1

Column: 13578_2025_1346_MOESM1_ESM.xlsx-Additional_File_8-Unnamed_6
Genes (14): APOA5, APOC1, BAZ1B, BPTF, BUD13, FTO, GCKR, LPL, MLXIPL, SPATA31H1, TBL2, TOMM40, ZNF512, ZPR1
